Paper: PMC7235027
Source: Rummagene, which extracts columns of genes from supplementary tables. Genes are given as human symbols even where the study used another organism, and not in the table's order.

Column: 41598_2020_64920_MOESM1_ESM.docx-5-Supplementary_Table_6_Differently_expressed_genes_between_IOPN_and_gastric_IPMN_IPNB_9
Caption: Tables 1A,B, and the data of each IOPN specimen are shown in Supplementary Table **5**  Supplementary information
Genes (20): CDC25A, DUSP5, E2F1, EGFR, EP300, FST, GRIA3, HRAS, IDH2, IL6R, LEFTY1, MAP3K14, MMP7, NUPR1, PIM1, PML, PRKAR1B, PRKAR2A, PROM1, TLR4

Column: 41598_2020_64920_MOESM1_ESM.docx-6-Supplementary_Table_7_Differently_expressed_genes_between_IOPN_and_intestinal_IPMN_IPNB
Caption: Tables 1A,B, and the data of each IOPN specimen are shown in Supplementary Table **5**  Supplementary information
Genes (20): ARNT2, BID, CACNB2, CDC25B, EGFR, FGF10, FST, HES5, HRAS, IDH2, IL23R, MAP3K20, MAPK3, MFNG, PRKAR2A, PROM1, RB1, SGK2, SMAD9, TLR4

Column: 41598_2020_64920_MOESM1_ESM.docx-7-Supplementary_Table_8_Differently_expressed_genes_between_IOPN_of_the_pancreas_and_bile_duct_9
Caption: Tables 1A,B, and the data of each IOPN specimen are shown in Supplementary Table **5**  Supplementary information
Genes (20): BID, BMP5, CACNB4, CLCF1, GADD45G, HSP90B1, ID2, IL22RA2, KITLG, MAP2K6, MET, MPO, NR4A1, NR4A3, NSD1, PAX8, PBX3, RXRG, SFRP4, THBS4
